Source: Rummagene, which extracts columns of genes from supplementary tables. Genes are given as human symbols even where the study used another organism, and not in the table's order.

Genes (79): FTH1 STX16 CEACAM7 GABRE CCN5 DLGAP4 PLSCR3 PLPP2 EXOC7 NRXN2 ZC3H12A ANXA3 GADD45A PDP1 CDH1 TXNRD1 GNS RPL8 JUP DDIT3 FHDC1 STAT2 HSD17B2 EML1 HCFC1R1 MMP7 AKR1B10 PLAAT4 MRPL33 PRSS23 RFXANK SLC39A10 CCN1 WWC1 ECHDC2 CREG1 PEA15 RCAN1 IL11 MATN2 THBS1 NR1H4 EDN1 LCN2 TNS4 AIF1L PLK2 AGT ANXA4 PPP1R13B SCNN1A PSME1 PDZK1IP1 SDC3 LYN CFD COXFA4L3 NFKBIZ CDADC1 PECR ARLN L3HYPDH BLVRB SAA4 CCL2 ZG16B SH2D3A FCGBP CEBPB MED6 MB21D2 CX3CL1 TPD52L1 TOB1 DUSP1 HLA-DPB1 CYFIP2 ABCB1 HLA-DPA1
Column: 441_2013_1752_MOESM4_ESM.doc-0-Associated_Gene_Name
Caption: 144 genes were up-regulated (Supplement Table 1) and 81 genes were down-regulated (Supplement Table **2**)  (DOC 89 kb)

Genes (142): CNBP MALL DONSON CSRP2 LBR PRC1 NSMCE4A LPXN CDC25C NUCKS1 DNER SACK1D MATR3 ITGA2 UBE2T RRM1 TK1 PRIM1 DTL BRD8 ANPEP MBOAT2 CDK1 CDCA3 BORA HSP90AA1 TOP2A PBK NDC80 MEST BUB1 P4HA2 NUP62CL KPNA2 FEN1 NEK2 MRE11 DUSP6 PCLAF GLG1 NCAPH STMN1 SSRP1 CCDC34 CENPU DSCC1 CDKN2C KIF20A SLC38A9 WDR54 RNASEH2A SGO2 MCM4 CDKN3 SPC25 ARHGDIB FAR1 PSRC1 ATAD2 IL1B KNSTRN SH3KBP1 EIF4A2 NT5E SASS6 RFC4 CCNA2 GPSM2 AGO1 ITGAV CHAF1A MND1 CKS2 NUSAP1 CCDC14 AURKA EXO1 SERPINA1 TARDBP APOBEC3D PPIH TPX2 CDC20 FAM111A FGFBP1 SPAG5 SMARCA2 H4C3 ASPM GMPS BLM KIF23 POLA2 FN1 GTF3C3 IFI27L2 ANLN TGFBI CCDC88A NUF2 LAMC2 KIF2C ZWILCH RNF141 ITGB3BP ABHD10 TRIP13 LHX1 HJURP CENPA SDC1 TYMS FBXO5 KIF1B UHRF1 TMEM209 NRM MDC1 LAMA3 AURKB TIMP1 CCNF CENPF SPCS3 CEP55 RAD21 BUB3 SERPINH1 TNC TIMELESS NCAPG2 SPDL1 RAD51AP1 GJA9 TRMT5 ARL6IP1 DYNC2I2 RRM2 TOPBP1 HMGB2 PRKDC CDCA8
Column: 441_2013_1752_MOESM3_ESM.doc-0-Associated_Gene_Name
Caption: microarray technology was applied to investigate the differentially expressed genes between GBC cells with TGF-β**1**  (DOC 175 kb)

Paper: PMC3921456
